Paper: PMC9745484 (part 19 of 24)
Source: Rummagene, which extracts columns of genes from supplementary tables. Genes are given as human symbols even where the study used another organism, and not in the table's order.

Column: JCSM-13-3106-s001.xlsx-Sheet1-cluster_12
Caption: and DLK1 and inhibitors of cell cycle (CDKN1C) implicating a satellite‐like cell population (Table **S2**)  Table S2. Enrichment of snSeq clusters  Click here for additional data file
Genes (1409): AARS1, ABAT, ABCG1, ABL2, ABLIM3, ABR, ABTB2, ACOT11, ACOX3, ACTA1, ACTC1, ACTG1, ACTN2, ACTN4, ACVR2A, ADAM12, ADAM28, ADAMTS9, ADARB1, ADGRA1, ADGRA3, ADGRB1, ADGRG5, ADGRL2, ADGRL3, ADGRV1, ADK, ADORA1, ADPRM, ADSL, AFAP1L1, AFAP1L2, AFF3, AGL, AGPAT5, AHCYL2, AJUBA, AKAP13, AKAP6, AKAP9, AKNAD1, AKT1, ALG1L2, ALPK2, ALPK3, AMMECR1, AMPH, AMZ1, ANGPTL1, ANK2, ANKAR, ANKDD1A, ANKRD13A, ANKRD23, ANKRD44, ANKS1A, ANKS6, ANXA6, AP2A2, APAF1, APOL5, ARCN1, ARF4, ARFGAP3, ARFGEF1, ARHGAP20, ARHGAP29, ARHGAP39, ARHGAP9, ARHGEF3, ARHGEF6, ARHGEF7, ARID1B, ARID3B, ARID4B, ARIH1, ARMC3, ARMC8, ARMCX4, ARMH4, ARPP21, ASB2, ASCC3, ASIC2, ASIC4, ASMTL, ASPSCR1, ASRGL1, ASXL1, ASXL2, ATF6, ATF7, ATL2, ATOH8, ATP1A1, ATP2A1, ATP2A2, ATP2B1, ATP5MC2, ATP8B1, ATRNL1, B3GALT2, B4GALNT3, BABAM2, BAIAP2L1, BANK1, BARD1, BASP1, BBOX1, BBX, BCAM, BCAR3, BCAT1, BCCIP, BCL11B, BCL2L13, BCL7A, BDH2, BICDL1, BIN1, BLCAP, BMERB1, BMP5, BMPR1A, BMPR1B, BRD3, BRD9, BRINP3, BRIP1, BRMS1L, BTG1, BTRC, BZW2, C10orf71, C10orf90, C12orf42, C19orf47, C1GALT1, C1S, C1orf105, C21orf58, C3orf52, C6orf62, CABLES1, CACNA1E, CACNA1H, CACNA1S, CACNA2D1, CACNA2D4, CADM2, CADPS, CALCRL, CALR, CAMK2G, CAMKMT, CAMSAP2, CAP2, CASD1, CASP9, CASS4, CASZ1, CAVIN4, CBFA2T3, CBFB, CBLB, CBLN2, CBR4, CC2D1A, CCDC141, CCDC30, CCDC90B, CCDC91, CCNB1IP1, CCND2, CCNG2, CCNY, CCPG1, CCS, CD109, CD151, CD36, CD37, CD82, CD96, CDC14B, CDC25B, CDH11, CDH13, CDH15, CDH2, CDK14, CDK15, CDK6, CDKAL1, CDKN1C, CDS2, CDYL, CECR2, CELA2B, CELF2, CENPV, CEP128, CEP192, CEP350, CFAP299, CFAP97, CFL2, CHCHD3, CHD3, CHD7, CHRNA1, CHRNB1, CHRND, CHRNG, CHST11, CHSY1, CKB, CLCN5, CLIP2, CLMN, CLPTM1L, CLTCL1, CMC1, CNBP, CNKSR2, CNKSR3, CNN3, CNOT6L, CNTN5, CNTNAP2, CNTNAP5, COA4, COBL, COCH, COL11A1, COL19A1, COL20A1, COL25A1, COL26A1, COL2A1, COMT, COPA, COPB1, COQ8A, CORO1C, CORO7, CPM, CPNE8, CPPED1, CPXM1, CREB5, CRISPLD2, CRPPA, CSDC2, CSDE1, CSGALNACT1, CSGALNACT2, CSMD1, CSMD2, CSNK2A2, CSPP1, CSRP2, CTIF, CTNNA2, CTNNB1, CUEDC1, CUL4A, CUX1, CXCL13, CYB5B, CYB5R1, CYP19A1, CYP20A1, CYP46A1, CYTH1, DAG1, DAGLA, DAPK1, DAPK2, DBN1, DCAF1, DCLK1, DCLK2, DCX, DDB1, DDI2, DDR1, DDX10, DDX20, DDX27, DDX60L, DECR1, DEPP1, DEPTOR, DERL2, DES, DGCR2, DGKB, DGKD, DIPK1A, DIPK2A, DIXDC1, DLG1, DLG2, DLL1, DMD, DMPK, DNAH14, DNAH17, DNAJC1, DNAJC5, DOCK11, DOCK6, DOCK9, DOK5, DOK7, DOP1B, DRC4, DSCAML1, DSE, DTNBP1, DUSP10, DVL3, DYNC1I1, DYRK1A, DYRK1B, DYRK2, DYSF, E2F8, ECPAS, EDA, EDA2R, EDC4, EDIL3, EDN3, EFHD2, EFNA5, EFNB2, EFTUD2, EGR1, EHBP1L1, EHD4, EHMT2, EIF1, EIF2AK4, EIF2B3, EIF2S1, EIF4E2, ELAVL2, ELF1, ELFN1, ELMO1, ELOVL2, EMC10, ENAH, ENDOD1, ENO3, ENOX2, ENPP1, ENPP6, EPB41L2, EPB41L3, EPB41L5, EPHA3, EPM2AIP1, EPS15, ERBB3, ERGIC1, ESRRA, ESYT1, ESYT3, ETV6, EVI2B, EXOC3L4, EXOC6, EXOC7, EYA2, EYA4, EZR, FAM107B, FAM110B, FAM117A, FAM133B, FAM13A, FAM151A, FAM171A2, FAM174A, FAM186A, FAM227B, FAN1, FASTKD1, FAT1, FAT3, FBLIM1, FBN2, FBN3, FBXL14, FBXL22, FBXO10, FBXO8, FBXW8, FGD4, FGF13, FGF14, FGF7, FGFR1, FGFR1OP2, FGFR4, FHL5, FILIP1, FILIP1L, FITM1, FLCN, FLII, FLNC, FLRT1, FNDC5, FNIP1, FOXJ3, FOXN2, FOXO1, FOXO3, FOXP1, FOXP2, FRAS1, FREM2, FRMD3, FRMD4B, FRMPD1, FSD2, FST, FSTL4, FSTL5, FUT9, FXR1, GABRB3, GABRG3, GADD45G, GALK2, GALNT14, GALNT2, GAREM1, GATAD2A, GATM, GBF1, GCNT1, GCNT7, GDI1, GEN1, GFRA1, GGA2, GGT5, GIT2, GLB1, GLCCI1, GLI2, GLIPR2, GLRX, GMPR, GMPS, GNAI1, GNAQ, GNL2, GOLGA4, GOLGA8A, GOLGA8B, GOLPH3L, GOPC, GPA33, GPC1, GPC3, GPC5, GPD2, GPM6A, GPM6B, GPR153, GPR18, GPSM2, GPT2, GRAMD1B, GREP1, GRHL2, GRIA1, GRIA2, GRIA4, GRIK2, GRM8, GSE1, GSG1L, GSTCD, GTF2F2, GTF2IRD1, GTF2IRD2, GYS1, HACD1, HAT1, HCFC2, HCN1, HDAC11, HECTD2, HERC2, HERPUD1, HES6, HEYL, HIP1, HIP1R, HIPK3, HIPK4, HIVEP2, HLCS, HMGA2, HNRNPF, HNRNPL, HOMER2, HOOK2, HOXA3, HRC, HS2ST1, HS6ST2, HSP90AA1, HSPA9, HSPG2, IAH1, IDE, IDH2, IDI1, IFT122, IFT172, IFT88, IGF1R, IGF2BP2, IGF2BP3, IGF2R, IGFL4, IGSF11, IL17B, IL1RAPL1, IL7, IMPA2, INPP4B, INPPL1, INTS12, IPMK, IQCJ-SCHIP1, IQGAP2, IQSEC1, IRAK1BP1, ITFG1, ITGA4, ITGB6, ITPK1, ITPR2, ITPRID2, JAG2, JAK2, JAM2, JAM3, JPH1, JPH2, JPT1, JSRP1, KANK2, KANK4, KAT2B, KATNAL2, KATNBL1, KCNB2, KCNC1, KCND3, KCNG2, KCNH2, KCNH7, KCNH8, KCNMA1, KCNN2, KCNN3, KDSR, KIAA1217, KIAA1671, KIAA2012, KIF13A, KIF17, KIF19, KIF24, KIF9, KIFC3, KIRREL3, KLF7, KLHL13, KLHL21, KLHL31, KLHL40, KLHL41, KLHL5, KMT2D, KMT2E, KMT5B, KNOP1, KREMEN1, KREMEN2, KTN1, L3MBTL3, LAMA5, LARGE1, LCOR, LDB3, LDLR, LDLRAD3, LGR4, LHFPL6, LIFR, LIMA1, LIMD1, LIMK2, LINGO2, LMBR1, LMBRD2, LMF1, LMNA, LMNB2, LMO7, LMOD3, LNX1, LOC105379199, LOC124900286, LOXL1, LPAR4, LPAR6, LPIN2, LRBA, LRCH1, LRCH4, LRIG1, LRP11, LRP1B, LRP5, LRPAP1, LRRFIP1, LRRIQ1, LRRN1, LRRTM4, LSM12, LTAP1, LYPD6, LYPLAL1, LZTS1, LZTS2, MACF1, MACROD1, MAGI1, MALT1, MAMDC2, MAML3, MAMSTR, MAN1A2, MAN2A1, MAP1A, MAP1B, MAP4K1, MAP4K4, MAP6, MARCHF3, MARCKSL1, MARK4, MAX, MB21D2, MBD5, MBNL1, MCAM, MCC, MCF2L2, MCU, MDGA2, MECOM, MED12, MEF2A, MEF2C, MEF2D, MEGF10, MEIS2, MEIS3, METTL25, MFAP3L, MFSD12, MFSD6, MGMT, MIB1, MICAL1, MICAL3, MICU2, MIDEAS, MLIP, MLYCD, MMP16, MMS22L, MNAT1, MORC4, MORF4L2, MOXD1, MPC1, MPPED2, MRAS, MRE11, MRI1, MRLN, MROH9, MRPS31, MRRF, MSMO1, MSRA, MSTN, MTBP, MTERF2, MTHFD1, MTHFD1L, MTHFD2, MTMR1, MTMR3, MTSS1, MTSS2, MUC6, MUSK, MVB12B, MXD4, MYBPC1, MYH1, MYH2, MYH3, MYH4, MYH9, MYL1, MYL11, MYL4, MYL6B, MYL9, MYLK4, MYMK, MYMX, MYO10, MYO16, MYO18A, MYO18B, MYO19, MYO5C, MYOD1, MYOG, MYOM1, MYOM3, MYPN, MYT1L, N4BP3, NACA, NAPEPLD, NAV1, NAV3, NBPF15, NCALD, NCAM1, NCK2, NCKAP5L, NCOA1, NCOR2, NCS1, NDST4, NDUFB9, NEB, NECTIN3, NEDD4L, NEFM, NEGR1, NEIL2, NEK1, NEK11, NELL1, NES, NEXN, NF1, NFATC3, NIN, NKAIN3, NKAIN4, NKD1, NLN, NMD3, NMNAT2, NNAT, NOAZFP, NOL4L, NOTCH1, NOTCH3, NPAS3, NPC1, NPEPPS, NPNT, NQO2, NR6A1, NRBP2, NRG1, NRIP1, NRK, NRXN3, NSF, NSMAF, NSMCE2, NTRK1, NUFIP2, NUP98, NXPH2, OARD1, OBSL1, OCIAD1, ODC1, OFD1, OGDH, OGFRL1, OLA1, OLFML2A, OLFML2B, OPA3, OPHN1, ORC4, OSBPL1A, OTUB1, OVCH1, OXNAD1, P3H2, PAAF1, PACS2, PACSIN1, PACSIN2, PAGR1, PAK4, PALLD, PALM2AKAP2, PALMD, PANK4, PAPOLG, PARD3, PARD3B, PARM1, PARN, PARP1, PARP9, PATL1, PAWR, PBXIP1, PC, PCBP4, PCDH11Y, PCDH15, PCGF3, PDCD4, PDE1C, PDE4B, PDE6B, PDGFC, PDLIM3, PDLIM4, PDLIM7, PDPR, PDSS2, PDZRN3, PEG10, PEPD, PEX5L, PFN1, PGBD5, PGCKA1, PGD, PGM1, PGM5, PHF8, PHLDA1, PHLPP1, PHYHIPL, PIAS4, PIGK, PIP4K2A, PITPNM3, PITX2, PITX3, PKDCC, PKHD1, PKIA, PKM, PKNOX2, PLAC1, PLCB1, PLCH2, PLCL2, PLCXD2, PLD3, PLEKHD1, PLEKHG4B, PLEKHM2, PLS3, PLXNA1, PLXNA2, PMS1, POLA1, POLA2, POLE, POLR2J3, PON2, POPDC1, POR, PPARGC1B, PPFIA4, PPM1F, PPM1L, PPP1R14B, PPP2R2B, PPP2R3B, PPP2R5E, PPP3CA, PRAG1, PRB1, PRDM16, PRDM2, PRDX6, PREX1, PRIMPOL, PRKAR1B, PRKAR2A, PRKCH, PRKD3, PRKDC, PRKX, PRORP, PRPF39, PRPSAP1, PRR16, PRR5, PRRG3, PRSS3, PRSS53, PRUNE2, PSD3, PSEN2, PSME4, PTGFR, PTOV1, PTPN21, PTPRD, PTPRN2, PTPRO, PTPRZ1, PUM1, PUM3, PURB, PUS7, PVR, PXN, QKI, QPRT, QTMAN, R3HCC1L, RAI14, RALGPS2, RALYL, RAPGEF1, RAPGEF6, RAPSN, RARA, RASGEF1B, RASSF3, RASSF4, RBFOX1, RBFOX2, RBM20, RBM24, RBMS2, RBP1, RBPJ, RCL1, RCN2, RCOR1, RDX, REEP1, RELL1, RELN, RERE, RFC1, RFTN1, RGMB, RGR, RGS6, RGS7, RHEB, RHOA, RHOBTB3, RIF1, RIMBP2, RIMS1, RIMS2, RIMS4, RINL, RIOX2, RIPK1, RIPOR2, RMC1, RNF121, RNF144B, RNF217, RNF32, RNFT1, RNGTT, RPF2, RPGR, RPL10, RPL12, RPL23A, RPL3, RPL31, RPL32, RPL36AL, RPLP0, RPRD2, RPS13, RPS4Y1, RPS6KB1, RPSA, RRAGD, RRAS2, RREB1, RRP12, RTF2, RTN2, RTRAF, RUSC2, RUVBL1, RXRG, RYR1, RYR2, SACS, SAMD3, SAMD4A, SAMD5, SAR1B, SASH1, SATB2, SBDS, SCAF11, SCAP, SCFD2, SCN3B, SCO1, SCRIB, SDC2, SDK1, SDK2, SEC22B, SEC23A, SEC61A1, SELENOS, SELENOW, SEMA3C, SEMA3D, SEMA6A, SEMA6B, SENP2, SEPTIN10, SEPTIN4, SEPTIN9, SERINC2, SESN1, SETBP1, SETD3, SETD7, SETX, SEZ6L, SFMBT1, SGCA, SGCB, SGCD, SGCE, SGIP1, SGTA, SH3PXD2B, SHB, SHD, SHISA9, SHLD1, SHROOM3, SIM1, SIRT2, SKP2, SLC12A7, SLC13A3, SLC15A3, SLC16A4, SLC16A9, SLC17A5, SLC22A31, SLC24A2, SLC24A3, SLC25A26, SLC25A33, SLC25A34, SLC25A48, SLC29A1, SLC2A12, SLC33A1, SLC35D1, SLC35D4, SLC38A10, SLC38A5, SLC38A6, SLC3A1, SLC44A2, SLC44A3, SLC44A5, SLC66A2, SLC6A6, SLC9C1, SLF2, SLIT1, SLIT3, SMARCC1, SMARCD3, SMC5, SMC6, SMOC1, SMOC2, SMPDL3A, SMPX, SMTNL1, SMYD1, SMYD3, SNAI3, SNTB1, SNTG1, SNX29, SNX3, SOHLH2, SORBS2, SORCS2, SORCS3, SORT1, SOX5, SOX6, SOX8, SP1, SPAG6, SPATA12, SPATA6, SPATA9, SPATS2, SPATS2L, SPDYE2, SPEG, SPG21, SPHKAP, SPIDR, SPIN2A, SPON2, SPPL2B, SPRY4, SPSB4, SPTAN1, SPTBN5, SQLE, SQSTM1, SREBF1, SREBF2, SRF, SRL, SRPK3, SSBP4, SSH2, ST3GAL5, ST6GAL2, ST6GALNAC5, ST7, ST8SIA1, ST8SIA5, STAC3, STAM2, STARD13, STC2, STK25, STK26, STK32C, STMN1, STMN2, STRN3, STS, STX16, STX1A, STX5, STXBP1, STXBP5L, STYXL1, STYXL2, SUMF1, SUSD1, SVIL, SYCP2L, SYN2, SYNE3, SYNJ2, SYNPO2, SYNPO2L, SYNPR, SYT1, SYT14, SYT6, SYTL3, TACC1, TACC2, TACR1, TAF1D, TAGLN3, TANC1, TANC2, TANGO6, TARS3, TASOR2, TBC1D1, TBC1D4, TBC1D8, TBCA, TBL1XR1, TBX15, TCF12, TCF20, TCF25, TCF3, TCF7L2, TCHP, TDP1, TEAD1, TEAD4, TECPR1, TENM2, TET3, TEX14, TEX2, TFCP2, TFDP2, TGFB2, TGIF1, THRAP3, TIAM1, TIMM17A, TJAP1, TLE4, TLN1, TM6SF2, TMCC1, TMCC2, TMCC3, TMED10, TMEM108, TMEM120B, TMEM123, TMEM131L, TMEM132D, TMEM164, TMEM165, TMEM200A, TMEM220, TMEM232, TMEM38A, TMEM38B, TMEM47, TMEM50B, TMEM51, TMIGD2, TMOD1, TMTC1, TNIK, TNK2, TNNC2, TNNI1, TNNT1, TNNT2, TNPO1, TNRC18, TOM1L1, TOP2A, TP53BP1, TP53I3, TPD52, TPD52L1, TPM2, TRAF4, TRAF6, TRAM1, TRAPPC2, TRDN, TRERF1, TRIM16, TRIM36, TRIM4, TRIM44, TRIM45, TRIM55, TRIM72, TRIM8, TRIO, TRIP12, TRPM3, TRPS1, TSC1, TSHZ2, TSPAN12, TSPAN3, TSPAN33, TTC17, TTC27, TTI1, TTLL7, TTN, TTYH2, TTYH3, TUBB, TULP4, TUSC3, TXLNB, TXNDC11, UAP1, UBAC2, UBE2E2, UBE2E3, UBE2G2, UBE2L3, UFL1, UGT3A1, UNC13C, UNC45B, USP13, USP36, USP45, USP46, USP5, USP6NL, USP9X, VAC14, VARS1, VASH2, VASP, VCP, VGLL2, VGLL3, VMP1, VPS13C, VPS37B, VPS39, VSTM4, VWA2, VWCE, WBP1L, WDFY3, WDPCP, WDR17, WDR44, WDR47, WDR5, WDR7, WIZ, WNK1, WNT5B, WNT9A, WRNIP1, WSCD1, WWC1, WWOX, WWP2, XIRP2, XKR4, XPNPEP1, XPO4, YES1, YPEL1, ZBTB18, ZBTB40, ZBTB5, ZCCHC24, ZDHHC14, ZEB1, ZEB2, ZFAND6, ZFP14, ZFP90, ZFR, ZFYVE28, ZIC1, ZMYM2, ZNF106, ZNF160, ZNF385B, ZNF407, ZNF462, ZNF521, ZNF536, ZNF608, ZNF7, ZNF717, ZNF765, ZNF790, ZNF800, ZNG1C, ZNG1E, ZNRF2, ZRANB2, ZRANB3, ZSCAN5A, ZSWIM6

Column: JCSM-13-3106-s001.xlsx-Sheet1-name_12
Caption: and DLK1 and inhibitors of cell cycle (CDKN1C) implicating a satellite‐like cell population (Table **S2**)  Table S2. Enrichment of snSeq clusters  Click here for additional data file
Genes (1409): AARS1, ABAT, ABCG1, ABL2, ABLIM3, ABR, ABTB2, ACOT11, ACOX3, ACTA1, ACTC1, ACTG1, ACTN2, ACTN4, ACVR2A, ADAM12, ADAM28, ADAMTS9, ADARB1, ADGRA1, ADGRA3, ADGRB1, ADGRG5, ADGRL2, ADGRL3, ADGRV1, ADK, ADORA1, ADPRM, ADSL, AFAP1L1, AFAP1L2, AFF3, AGL, AGPAT5, AHCYL2, AJUBA, AKAP13, AKAP6, AKAP9, AKNAD1, AKT1, ALG1L2, ALPK2, ALPK3, AMMECR1, AMPH, AMZ1, ANGPTL1, ANK2, ANKAR, ANKDD1A, ANKRD13A, ANKRD23, ANKRD44, ANKS1A, ANKS6, ANXA6, AP2A2, APAF1, APOL5, ARCN1, ARF4, ARFGAP3, ARFGEF1, ARHGAP20, ARHGAP29, ARHGAP39, ARHGAP9, ARHGEF3, ARHGEF6, ARHGEF7, ARID1B, ARID3B, ARID4B, ARIH1, ARMC3, ARMC8, ARMCX4, ARMH4, ARPP21, ASB2, ASCC3, ASIC2, ASIC4, ASMTL, ASPSCR1, ASRGL1, ASXL1, ASXL2, ATF6, ATF7, ATL2, ATOH8, ATP1A1, ATP2A1, ATP2A2, ATP2B1, ATP5MC2, ATP8B1, ATRNL1, B3GALT2, B4GALNT3, BABAM2, BAIAP2L1, BANK1, BARD1, BASP1, BBOX1, BBX, BCAM, BCAR3, BCAT1, BCCIP, BCL11B, BCL2L13, BCL7A, BDH2, BHLHE40, BICDL1, BIN1, BLCAP, BMERB1, BMP5, BMPR1A, BMPR1B, BRD3, BRD9, BRINP3, BRIP1, BRMS1L, BTG1, BTRC, BZW2, C10orf71, C10orf90, C12orf42, C19orf47, C1GALT1, C1S, C1orf105, C21orf58, C3orf52, C6orf62, CABLES1, CACNA1E, CACNA1H, CACNA1S, CACNA2D1, CACNA2D4, CADM2, CADPS, CALCRL, CALR, CAMK2G, CAMKMT, CAMSAP2, CAP2, CASD1, CASP9, CASS4, CASZ1, CAVIN4, CBFA2T3, CBFB, CBLB, CBLN2, CBR4, CC2D1A, CCDC141, CCDC30, CCDC90B, CCDC91, CCNB1IP1, CCND2, CCNG2, CCNY, CCPG1, CCS, CD109, CD151, CD36, CD37, CD82, CD96, CDC14B, CDC25B, CDH11, CDH13, CDH15, CDH2, CDK14, CDK15, CDK6, CDKAL1, CDKN1C, CDS2, CDYL, CECR2, CELA2B, CELF2, CENPV, CEP128, CEP192, CEP350, CFAP299, CFAP97, CFL2, CHCHD3, CHD3, CHD7, CHRNA1, CHRNB1, CHRND, CHRNG, CHST11, CHSY1, CKB, CLCN5, CLIP2, CLMN, CLPTM1L, CLTCL1, CMC1, CNBP, CNKSR2, CNKSR3, CNN3, CNOT6L, CNTN5, CNTNAP2, CNTNAP5, COA4, COBL, COCH, COL11A1, COL19A1, COL20A1, COL25A1, COL26A1, COL2A1, COMT, COPA, COPB1, COQ8A, CORO1C, CORO7, CPM, CPNE8, CPPED1, CPXM1, CREB5, CRISPLD2, CRPPA, CSDC2, CSDE1, CSGALNACT1, CSGALNACT2, CSMD1, CSMD2, CSNK2A2, CSPP1, CSRP2, CTIF, CTNNA2, CTNNB1, CUEDC1, CUL4A, CUX1, CXCL13, CYB5B, CYB5R1, CYP19A1, CYP20A1, CYP46A1, CYTH1, DAG1, DAGLA, DAPK1, DAPK2, DBN1, DCAF1, DCLK1, DCLK2, DCX, DDB1, DDI2, DDR1, DDX10, DDX20, DDX27, DDX60L, DECR1, DEPP1, DEPTOR, DERL2, DES, DGCR2, DGKB, DGKD, DIPK1A, DIPK2A, DIXDC1, DLG1, DLG2, DLL1, DMD, DMPK, DNAH14, DNAH17, DNAJC1, DNAJC5, DOCK11, DOCK6, DOCK9, DOK5, DOK7, DOP1B, DRC4, DSCAML1, DSE, DTNBP1, DUSP10, DVL3, DYNC1I1, DYRK1A, DYRK1B, DYRK2, DYSF, E2F8, ECPAS, EDA, EDA2R, EDC4, EDIL3, EDN3, EFHD2, EFNA5, EFNB2, EFTUD2, EGR1, EHBP1L1, EHD4, EHMT2, EIF1, EIF2AK4, EIF2B3, EIF2S1, EIF4E2, ELAVL2, ELF1, ELFN1, ELMO1, ELOVL2, EMC10, ENAH, ENDOD1, ENO3, ENOX2, ENPP1, ENPP6, EPB41L2, EPB41L3, EPB41L5, EPHA3, EPM2AIP1, EPS15, ERBB3, ERGIC1, ESRRA, ESYT1, ESYT3, ETV6, EVI2B, EXOC3L4, EXOC6, EXOC7, EYA2, EYA4, EZR, FAM107B, FAM110B, FAM117A, FAM133B, FAM13A, FAM151A, FAM171A2, FAM174A, FAM186A, FAM227B, FAN1, FASTKD1, FAT1, FAT3, FBLIM1, FBN2, FBN3, FBXL14, FBXL22, FBXO10, FBXO8, FBXW8, FGD4, FGF13, FGF14, FGF7, FGFR1, FGFR1OP2, FGFR4, FHL5, FILIP1, FILIP1L, FITM1, FLCN, FLII, FLNC, FLRT1, FNDC5, FNIP1, FOXJ3, FOXN2, FOXO1, FOXO3, FOXP1, FOXP2, FRAS1, FREM2, FRMD3, FRMD4B, FRMPD1, FSD2, FST, FSTL4, FSTL5, FUT9, FXR1, GABRB3, GABRG3, GADD45G, GALK2, GALNT14, GALNT2, GAREM1, GATAD2A, GATM, GBF1, GCNT1, GCNT7, GDI1, GEN1, GFRA1, GGA2, GGT5, GIT2, GLB1, GLCCI1, GLI2, GLIPR2, GLRX, GMPR, GMPS, GNAI1, GNAQ, GNL2, GOLGA4, GOLGA8A, GOLGA8B, GOLPH3L, GOPC, GPA33, GPC1, GPC3, GPC5, GPD2, GPM6A, GPM6B, GPR153, GPR18, GPSM2, GPT2, GRAMD1B, GREP1, GRHL2, GRIA1, GRIA2, GRIA4, GRIK2, GRM8, GSE1, GSG1L, GSTCD, GTF2F2, GTF2IRD1, GTF2IRD2, GYS1, HACD1, HAT1, HCFC2, HCN1, HDAC11, HECTD2, HERC2, HERPUD1, HES6, HEYL, HIP1, HIP1R, HIPK3, HIPK4, HIVEP2, HLCS, HMGA2, HNRNPF, HNRNPL, HOMER2, HOOK2, HOXA3, HRC, HS2ST1, HS6ST2, HSP90AA1, HSPA9, HSPG2, IAH1, IDE, IDH2, IDI1, IFT122, IFT172, IFT88, IGF1R, IGF2BP2, IGF2BP3, IGF2R, IGFL4, IGSF11, IL17B, IL1RAPL1, IL7, IMPA2, INPP4B, INPPL1, INTS12, IPMK, IQCJ-SCHIP1, IQGAP2, IQSEC1, IRAK1BP1, ITFG1, ITGA4, ITGB6, ITPK1, ITPR2, ITPRID2, JAG2, JAK2, JAM2, JAM3, JPH1, JPH2, JPT1, JSRP1, KANK2, KANK4, KAT2B, KATNAL2, KATNBL1, KCNB2, KCNC1, KCND3, KCNG2, KCNH2, KCNH7, KCNH8, KCNMA1, KCNN2, KCNN3, KDSR, KIAA1217, KIAA1671, KIAA2012, KIF13A, KIF17, KIF19, KIF24, KIF9, KIFC3, KIRREL3, KLF7, KLHL13, KLHL21, KLHL23, KLHL31, KLHL40, KLHL41, KLHL5, KMT2D, KMT2E, KMT5B, KNOP1, KREMEN1, KREMEN2, KTN1, L3MBTL3, LAMA5, LARGE1, LCOR, LDB3, LDLR, LDLRAD3, LGR4, LHFPL6, LIFR, LIMA1, LIMD1, LIMK2, LINGO2, LMBR1, LMBRD2, LMF1, LMNA, LMNB2, LMO7, LMOD3, LNX1, LOXL1, LPAR4, LPAR6, LPIN2, LRBA, LRCH1, LRCH4, LRIG1, LRP11, LRP1B, LRP5, LRPAP1, LRRFIP1, LRRIQ1, LRRN1, LRRTM4, LSM12, LTAP1, LYPD6, LYPLAL1, LZTS1, LZTS2, MACF1, MACROD1, MAGI1, MALT1, MAMDC2, MAML3, MAMSTR, MAN1A2, MAN2A1, MAP1A, MAP1B, MAP4K1, MAP4K4, MAP6, MARCHF3, MARCKSL1, MARK4, MAX, MB21D2, MBD5, MBNL1, MCAM, MCC, MCF2L2, MCU, MDGA2, MECOM, MED12, MEF2A, MEF2C, MEF2D, MEGF10, MEIS2, MEIS3, METTL25, MFAP3L, MFSD12, MFSD6, MGMT, MIB1, MICAL1, MICAL3, MICU2, MIDEAS, MLIP, MLYCD, MMP16, MMS22L, MNAT1, MORC4, MORF4L2, MOXD1, MPC1, MPPED2, MRAS, MRE11, MRI1, MRLN, MROH9, MRPS31, MRRF, MSMO1, MSRA, MSTN, MTBP, MTERF2, MTHFD1, MTHFD1L, MTHFD2, MTMR1, MTMR3, MTSS1, MTSS2, MUC6, MUSK, MVB12B, MXD4, MYBPC1, MYH1, MYH2, MYH3, MYH4, MYH9, MYL1, MYL11, MYL4, MYL6B, MYL9, MYLK4, MYMK, MYMX, MYO10, MYO16, MYO18A, MYO18B, MYO19, MYO5C, MYOD1, MYOG, MYOM1, MYOM3, MYPN, MYT1L, N4BP3, NACA, NAPEPLD, NAV1, NAV3, NBPF15, NCALD, NCAM1, NCK2, NCKAP5L, NCOA1, NCOR2, NCS1, NDST4, NDUFB9, NEB, NECTIN3, NEDD4L, NEFM, NEGR1, NEIL2, NEK1, NEK11, NELL1, NES, NEXN, NF1, NFATC3, NIN, NKAIN3, NKAIN4, NKD1, NLN, NMD3, NMNAT2, NNAT, NOAZFP, NOL4L, NOTCH1, NOTCH3, NPAS3, NPC1, NPEPL1, NPEPPS, NPNT, NQO2, NR6A1, NRBP2, NRG1, NRIP1, NRK, NRXN3, NSF, NSMAF, NSMCE2, NTRK1, NUFIP2, NUP98, NXPH2, OARD1, OBSL1, OCIAD1, ODC1, OFD1, OGDH, OGFRL1, OLA1, OLFML2A, OLFML2B, OPA3, OPHN1, ORC4, OSBPL1A, OTUB1, OVCH1, OXNAD1, P3H2, PAAF1, PACS2, PACSIN1, PACSIN2, PAGR1, PAK4, PALLD, PALM2AKAP2, PALMD, PANK4, PAPOLG, PARD3, PARD3B, PARM1, PARN, PARP1, PARP9, PATL1, PAWR, PBXIP1, PC, PCBP4, PCDH11Y, PCDH15, PCGF3, PDCD4, PDE1C, PDE4B, PDE6B, PDGFC, PDLIM3, PDLIM4, PDLIM7, PDPR, PDSS2, PDZRN3, PEG10, PEPD, PEX5L, PFN1, PGBD5, PGCKA1, PGD, PGM1, PGM5, PHF8, PHLDA1, PHLPP1, PHYHIPL, PIAS4, PIGK, PIP4K2A, PITPNM3, PITX2, PITX3, PKDCC, PKHD1, PKIA, PKM, PKNOX2, PLAC1, PLCB1, PLCH2, PLCL2, PLCXD2, PLD3, PLEKHD1, PLEKHG4B, PLEKHM2, PLS3, PLXNA1, PLXNA2, PMS1, POLA1, POLA2, POLE, POLR2J3, PON2, POPDC1, POR, PPARGC1B, PPFIA4, PPM1F, PPM1L, PPP1R14B, PPP2R2B, PPP2R3B, PPP2R5E, PPP3CA, PRAG1, PRB1, PRDM16, PRDM2, PRDX6, PREX1, PRIMPOL, PRKAR1B, PRKAR2A, PRKCH, PRKD3, PRKDC, PRKX, PRORP, PRPF39, PRPSAP1, PRR16, PRR5, PRRC2B, PRRG3, PRSS3, PRSS53, PRUNE2, PSD3, PSEN2, PSME4, PTGFR, PTOV1, PTPN21, PTPRD, PTPRN2, PTPRO, PTPRZ1, PUM1, PUM3, PURB, PUS7, PVR, PXN, QKI, QPRT, QTMAN, R3HCC1L, RAI14, RALGPS2, RALYL, RAPGEF1, RAPGEF6, RAPSN, RARA, RASGEF1B, RASSF3, RASSF4, RBFOX1, RBFOX2, RBM20, RBM24, RBMS2, RBP1, RBPJ, RCL1, RCN2, RCOR1, RDX, REEP1, RELL1, RELN, RERE, RFC1, RFTN1, RGMB, RGR, RGS6, RGS7, RHEB, RHOA, RHOBTB3, RIF1, RIMBP2, RIMS1, RIMS2, RIMS4, RINL, RIOX2, RIPK1, RIPOR2, RMC1, RNF121, RNF144B, RNF217, RNF32, RNFT1, RNGTT, RPF2, RPGR, RPL10, RPL12, RPL23A, RPL3, RPL31, RPL32, RPL36AL, RPLP0, RPRD2, RPS13, RPS4Y1, RPS6KB1, RPSA, RRAGD, RRAS2, RREB1, RRP12, RTF2, RTN2, RTRAF, RUSC2, RUVBL1, RXRG, RYR1, RYR2, SACS, SAMD3, SAMD4A, SAMD5, SAR1B, SASH1, SATB2, SBDS, SCAF11, SCAP, SCFD2, SCN3B, SCO1, SCRIB, SDC2, SDK1, SDK2, SEC22B, SEC23A, SEC61A1, SELENOS, SELENOW, SEMA3C, SEMA3D, SEMA6A, SEMA6B, SENP2, SEPTIN10, SEPTIN4, SEPTIN9, SERINC2, SESN1, SETBP1, SETD3, SETD7, SETX, SEZ6L, SFMBT1, SGCA, SGCB, SGCD, SGCE, SGIP1, SGTA, SH3PXD2B, SHB, SHD, SHISA9, SHLD1, SHROOM3, SIM1, SIRT2, SKP2, SLC12A7, SLC13A3, SLC15A3, SLC16A4, SLC16A9, SLC17A5, SLC22A31, SLC24A2, SLC24A3, SLC25A26, SLC25A33, SLC25A34, SLC25A48, SLC29A1, SLC2A12, SLC33A1, SLC35D1, SLC35D4, SLC38A10, SLC38A5, SLC38A6, SLC3A1, SLC44A2, SLC44A3, SLC44A5, SLC66A2, SLC6A6, SLC9C1, SLF2, SLIT1, SLIT3, SMARCC1, SMARCD3, SMC5, SMC6, SMOC1, SMOC2, SMPDL3A, SMPX, SMTNL1, SMYD1, SMYD3, SNAI3, SNTB1, SNTG1, SNX29, SNX3, SOHLH2, SORBS2, SORCS2, SORCS3, SORT1, SOX5, SOX6, SOX8, SP1, SPAG6, SPATA12, SPATA6, SPATA9, SPATS2, SPATS2L, SPDYE2, SPEG, SPG21, SPHKAP, SPIDR, SPIN2A, SPON2, SPPL2B, SPRY4, SPSB4, SPTAN1, SPTBN5, SQLE, SQSTM1, SREBF1, SREBF2, SRF, SRL, SRPK3, SSBP4, SSH2, ST3GAL5, ST6GAL2, ST6GALNAC5, ST7, ST8SIA1, ST8SIA5, STAC3, STAM2, STARD13, STC2, STK25, STK26, STK32C, STMN1, STMN2, STRN3, STS, STX16, STX1A, STX5, STXBP1, STXBP5L, STYXL1, SUMF1, SUSD1, SVIL, SYCP2L, SYN2, SYNE3, SYNJ2, SYNPO2, SYNPO2L, SYNPR, SYT1, SYT14, SYT6, SYTL3, TACC1, TACC2, TACR1, TAF1D, TAGLN3, TANC1, TANC2, TANGO6, TARS3, TASOR2, TBC1D1, TBC1D4, TBC1D8, TBCA, TBL1XR1, TBX15, TCF12, TCF20, TCF25, TCF3, TCF7L2, TCHP, TDP1, TEAD1, TEAD4, TECPR1, TENM2, TET3, TEX14, TEX2, TFCP2, TFDP2, TGFB2, TGIF1, THRAP3, TIAM1, TIMM17A, TJAP1, TLE4, TLN1, TM6SF2, TMCC1, TMCC2, TMCC3, TMED10, TMEM108, TMEM120B, TMEM123, TMEM131L, TMEM132D, TMEM164, TMEM165, TMEM200A, TMEM220, TMEM232, TMEM38A, TMEM38B, TMEM47, TMEM50B, TMEM51, TMIGD2, TMOD1, TMTC1, TNIK, TNK2, TNNC2, TNNI1, TNNT1, TNNT2, TNPO1, TNRC18, TOM1L1, TOP2A, TP53BP1, TP53I3, TPD52, TPD52L1, TPM2, TRAF4, TRAF6, TRAM1, TRAPPC2, TRDN, TRERF1, TRIM16, TRIM36, TRIM4, TRIM44, TRIM45, TRIM55, TRIM72, TRIM8, TRIO, TRIP12, TRPM3, TRPS1, TSC1, TSHZ2, TSPAN12, TSPAN3, TSPAN33, TTC17, TTC27, TTI1, TTLL7, TTN, TTYH2, TTYH3, TUBB, TULP4, TUSC3, TXLNB, TXNDC11, UAP1, UBAC2, UBE2E2, UBE2E3, UBE2G2, UBE2L3, UFL1, UGT3A1, UNC13C, UNC45B, USP13, USP36, USP45, USP46, USP5, USP6NL, USP9X, VAC14, VARS1, VASH2, VASP, VCP, VGLL2, VGLL3, VMP1, VPS13C, VPS37B, VPS39, VSTM4, VWA2, VWCE, WBP1L, WDFY3, WDPCP, WDR17, WDR44, WDR47, WDR5, WDR7, WIZ, WNK1, WNT5B, WNT9A, WRNIP1, WSCD1, WWC1, WWOX, WWP2, XIRP2, XKR4, XPNPEP1, XPO4, YES1, YPEL1, ZBTB18, ZBTB40, ZBTB5, ZCCHC24, ZDHHC14, ZEB1, ZEB2, ZFAND6, ZFP14, ZFP90, ZFR, ZFYVE28, ZIC1, ZMYM2, ZNF106, ZNF160, ZNF385B, ZNF407, ZNF462, ZNF521, ZNF536, ZNF608, ZNF7, ZNF717, ZNF765, ZNF790, ZNF800, ZNG1E, ZNRF2, ZRANB2, ZRANB3, ZSCAN5A, ZSWIM6
